Paper: PMC11582570
Gene lists read by software from the paper's tables and supplementary files (Rummagene). Names were converted to human gene symbols, whatever the organism studied; row order is not kept.

Column: 41419_2024_7236_MOESM6_ESM.xlsx-Gene_expression_assays-Gene
Genes (16): AFP, BAX, BBC3, CDKN1A, GATA4, GUSB, HNF4A, ID1, KIF14, MDM4, NANOG, NKX2-5, NOXA1, PAX6, POU5F1, SOX1

Column: 41419_2024_7236_MOESM6_ESM.xlsx-Antibodies-Protein
Genes (9): GATA4, HNF4A, MDM4, PAX6, POU5F1, SIX1, SOX1, SOX17, TFAP2A
